Paper: PMC2559950
Gene lists read by software from the paper's tables and supplementary files (Rummagene). Names were converted to human gene symbols, whatever the organism studied; row order is not kept.

Column: nihms58725.nxml--Unnamed_4
Caption: SWI/SNF complex has both substantial similarities and differences with the S. cerevisiae SWI/SNF complex (**Table 2**)  Composition of S. pombe SWI/SNF and RSC complexes compared to those of S. cerevisiae and humanPBAFBRG1SNF5BAF170, BAF155BAF60a or BAF60bBAF53ActinBAF180BAF57
Genes (5): ACTL6A, ARID1A, BANF1, SMARCB1, SMARCE1

Column: nihms58725.nxml--Unnamed_5
Genes (5): ACTL6A, PBRM1, SMARCA4, SMARCB1, SMARCE1
